Source: Rummagene, which extracts columns of genes from supplementary tables. Genes are given as human symbols even where the study used another organism, and not in the table's order.

Genes (124): ADCY5, ADCY9, ADGRA1, ADGRA3, ADNP, AFF4, AGTR1, AHNAK2, AKAP6, AMER3, ARSI, B3GNT9, BBX, BEGAIN, BIRC2, CCDC141, CCNT2, CCPG1, CCR4, CCR7, CEP350, CGNL1, CHST4, CHST8, CRACD, DACT2, DAPK1, DENND4C, DIDO1, DOK7, DOLK, FAT2, FMN2, FNIP2, GPR15, GPRC5C, GPRC6A, HECW1, HERC1, HPS6, IGSF10, INO80D, JCAD, JMJD1C, KBTBD8, KLF15, KLHL26, KLHL41, KMT2A, LACTBL1, LARP6, LIG4, LMTK2, LRRC15, MAML3, MB21D2, MC1R, MINAR1, MSANTD2, MSH5, MTUS2, NCOA6, NFIL3, NHS, NLRC3, NLRX1, OXSM, P2RY8, PALM2AKAP2, PCDH1, PDZD2, PHF3, PHLPP2, PIGC, POFUT3, RAB36, RAD54L2, RAG2, RBM6, RBP3, REST, RHOBTB1, RNF6, RP1L1, RPRD2, RXFP3, S1PR3, SETD1B, SHANK2, SLC32A1, SMCR8, SMG8, SPECC1L, STARD9, SYNPO2L, SYT4, TENM3, TET1, THNSL1, TLNRD1, TLR3, TMEM132B, TRANK1, TRIP11, TRPM1, TTC28, TYR, UBN1, UBOX5, USP38, WDR81, ZBTB21, ZBTB37, ZBTB43, ZC3H12C, ZFAND4, ZNF292, ZNF366, ZNF516, ZNF518A, ZNF518B, ZNF618, ZNF654, ZNRF3
Column: 41598_2018_33646_MOESM1_ESM.xlsx-Table_S1-The_first_set_of_universal_nuclear_protein-coding_loci_markers_for_avian_phylogenetic_and_population_genetic_studies; 41598_2018_33646_MOESM1_ESM.xlsx-Table_S3-The_first_set_of_universal_nuclear_protein-coding_loci_markers_for_avian_phylogenetic_and_population_genetic_studies
Caption: genome. Their original fragment length ranged from 815 bp to 7176 bp (Supplementary Table **S1**)  Dataset 1

Genes (59): ADGRA1, ADGRA3, ADNP, AKAP6, B3GNT9, BEGAIN, BIRC2, CCDC141, CCR7, CGNL1, CHST8, DIDO1, DOK7, DOLK, FMN2, FNIP2, GPRC6A, HERC1, INO80D, KBTBD8, LACTBL1, MAML3, MTUS2, NCOA6, OXSM, PALM2AKAP2, PHF3, PHLPP2, PIGC, POFUT3, RAB36, RAG1, RAG2, RBM6, REST, RHOBTB1, RP1L1, RXFP3, S1PR3, SETD1B, SHANK2, SLC32A1, SMG8, SPECC1L, STARD9, SYT4, TET1, TLR3, TMEM132B, TRPM1, UBOX5, USP38, ZC3H12C, ZFAND4, ZNF366, ZNF516, ZNF518A, ZNF618, ZNF654
Column: 41598_2018_33646_MOESM1_ESM.xlsx-Table_S4-The_first_set_of_universal_nuclear_protein-coding_loci_markers_for_avian_phylogenetic_and_population_genetic_studies
Caption: genome. Their original fragment length ranged from 815 bp to 7176 bp (Supplementary Table **S1**)  Dataset 1

Paper: PMC6200822
